Paper: PMC10637260
Gene lists read by software from the paper's tables and supplementary files (Rummagene). Names were converted to human gene symbols, whatever the organism studied; row order is not kept.

Column: crc-23-0195-s16.xlsx-TableS5-Supplementary_TableS4_Signature_genes_of_smoking_basal-d_clusters_from_DEGs_analysis
Caption: RRID:SCR_014514. The signature genes of basal-d smoker clusters showed in Supplementary Tables S3 and **S4**  Signature genes of smoking basal-d clusters from DEGs analysis  Click here for additional data file
Genes (67): ACIN1, AKAP9, ALCAM, ALDOA, APLP2, ARGLU1, ATF3, BTG2, CALM1, CANX, CAST, CHST9, CLDN1, CLINT1, CXCL1, DDX17, DSP, DST, DUSP6, EGR1, EHF, EZR, F3, FOS, FOSB, FUS, GOLGB1, HNRNPA2B1, HNRNPD, HNRNPDL, HNRNPU, HSP90B1, IER2, IER3, IL33, ILF3, IQGAP1, ITGA2, JUN, LRRFIP1, LUC7L3, MATR3, NCOA7, NR4A1, NUCLEOLIN, PABPC1, PHF3, PNN, PPP1R15A, PRRC2C, PTTG1IP, RAD50, RBM25, RBM39, RPS17, SLC34A2, SRRM2, SYNE2, TPM3, TPM4, TPT1, TXNIP, VMP1, YWHAZ, ZC3H11A, ZFP36, ZFP36L1

Column: crc-23-0195-s15.xlsx-TableS3-Unnamed_6
Caption: Data Portal (ref. 33; RRID:SCR_014514). The signature genes of basal-d smoker clusters showed in **Supplementary Tables S3**  The DEGs list in basal-d clusters  Click here for additional data file
Genes (241): ACIN1, ADH1C, ADIRF, AKAP9, ALCAM, ALDOA, ANXA1, APLP2, ARGLU1, ARL6IP4, ATF3, ATP5F1A, ATP5F1B, ATP5F1C, ATP5F1D, ATP5F1E, ATP5IF1, ATP5MC1, ATP5MC2, ATP5MC3, ATP5ME, ATP5MF, ATP5MG, ATP5MJ, ATP5MK, ATP5PB, ATP5PD, ATP5PF, ATP5PO, B2M, BTF3, BTG2, CALM1, CANX, CAST, CD63, CD9, CHCHD2, CHST9, CLDN1, CLIC1, CLINT1, COMMD6, COX4I1, COX5A, COX5B, COX6A1, COX6B1, COX6C, COX7A2, COX7B, COX7C, COXFA4, CSTA, CXCL1, CYBA, CYC1, CYP4B1, DDIT4, DDX17, DSP, DST, DUSP6, EEF1A1, EEF1D, EGR1, EHF, EIF3E, EIF3K, EIF3L, EIF4A1, ELOB, EPHX1, ERH, EZR, F3, FAU, FOS, FOSB, FTH1, FUS, GAPDH, GLUL, GOLGB1, GSN, GSTP1, H3-3A, H3-3B, HIGD2A, HINT1, HLA-A, HLA-B, HLA-C, HMGN3, HNRNPA2B1, HNRNPD, HNRNPDL, HNRNPU, HSP90B1, HSPB1, IER2, IER3, IFI27, IGFBP2, IL33, ILF3, IQGAP1, ITGA2, JUN, KRT15, KRT19, LCN2, LDHB, LRRFIP1, LUC7L3, LY6D, MATR3, MDH2, MDK, MSMB, MT-ATP6, MT-ATP8, MT-CO2, MT-ND4L, MT-ND5, MT-ND6, MT1X, NACA, NCOA7, NDUFA1, NDUFB11, NDUFB2, NDUFV2, NOP53, NR4A1, NUCLEOLIN, OST4, PABPC1, PFDN5, PFN1, PHF3, PKM, PNN, PPDPF, PPP1R15A, PRDX1, PRDX2, PRDX5, PRRC2C, PTTG1IP, RACK1, RAD50, RBM25, RBM39, RPL10, RPL10A, RPL11, RPL12, RPL15, RPL17, RPL18, RPL18A, RPL19, RPL21, RPL22, RPL23A, RPL26, RPL28, RPL29, RPL3, RPL30, RPL31, RPL32, RPL34, RPL35, RPL35A, RPL36, RPL36AL, RPL39, RPL41, RPL6, RPL7, RPL7A, RPL8, RPLP1, RPS13, RPS14, RPS15, RPS15A, RPS17, RPS18, RPS19, RPS2, RPS23, RPS24, RPS26, RPS27, RPS27A, RPS28, RPS3, RPS3A, RPS4X, RPS5, RPS7, RPS9, RTRAF, S100A11, S100A14, S100A2, S100A6, SCGB3A1, SEM1, SERF2, SERPINB4, SERPINF1, SLC25A5, SLC25A6, SLC34A2, SLPI, SMIM26, SRRM2, SYNE2, TACSTD2, TMA7, TMEM59, TPI1, TPM3, TPM4, TPT1, TRIR, TSPO, TXN, TXNIP, UQCRB, UQCRH, VDAC2, VMP1, YWHAZ, ZC3H11A, ZFP36, ZFP36L1
